Paper: PMC7005060
Source: Rummagene, which extracts columns of genes from supplementary tables. Genes are given as human symbols even where the study used another organism, and not in the table's order.

Column: Table_2.docx-0-Sample
Caption: and male samples, respectively. The percentage of Q30 bases in each sample was ≥89.17% (**Supplementary Table S2**)  Evaluation of sequencing data of P. saucia samples  Click here for additional data file
Genes (5): FANCB, FANCC, PNMA1, PNMA2, PNMA3
